Source: Rummagene, which extracts columns of genes from supplementary tables. Genes are given as human symbols even where the study used another organism, and not in the table's order.

Genes (7): CAT GAPDH GPX1 NQO1 SOD1 SOD2 TJP1
Column: animals-15-00559.nxml-Table_2-Gene

Paper: PMC11852254
